Source: Rummagene, which extracts columns of genes from supplementary tables. Genes are given as human symbols even where the study used another organism, and not in the table's order.

Genes (561): AAAS, ABCA4, ABCC1, ABCC8, ABHD11, ABHD8, ACIN1, ACO2, ACOX1, ACSL5, ACSM3, ACTG1, ACTN2, ADAM23, ADAMTS13, ADCY8, ADGRB1, ADGRE2, ADGRF1, ADGRG5, ADRA1A, ADSS1, AFG1L, AGRN, AHNAK2, AIFM1, AKAP10, AKNAD1, ALG11, AMIGO2, ANGEL1, ANK1, ANK2, ANK3, ANKRD36, ANKRD53, ANO7, ANTXR1, AP1B1, AP3B2, AP5M1, ARHGAP23, ARHGAP6, ARHGEF1, ARHGEF10L, ARHGEF17, ARL17B, ARL5A, ARSH, ART3, ARTN, ASPG, ATP5F1A, ATP6V1B1, ATR, ATXN2, AVPR1A, AXDND1, B3GNT4, BAIAP3, BCAR1, BCKDK, BCL11A, BCR, BIRC2, BRCA2, BRD2, BTD, C17orf67, C2orf80, C3orf49, C6orf132, C6orf136, CA12, CABIN1, CACNA1D, CACNA1G, CALHM3, CAMTA1, CAPNS1, CARD10, CAVIN1, CCDC40, CCDC57, CCDC87, CCDC9B, CCNY, CCR3, CCT2, CCT5, CDC37, CDC42BPA, CDH23, CDK2AP2, CELSR1, CELSR2, CENPO, CEP126, CEP15, CEP152, CFAP45, CFAP46, CFAP91, CHD6, CIITA, CIMAP1C, CLEC1A, CLINT1, CNOT10, COG3, COG4, COL11A2, COMP, COQ10A, COQ8A, CPNE5, CPNE7, CUEDC2, CYFIP1, CYP26B1, DARS1, DCSTAMP, DDHD2, DDR2, DENND10, DENND4C, DENND5A, DICER1, DIP2C, DLL3, DNAH3, DNAH5, DOCK4, DOCK8, DOCK9, DRC10, DRD4, DSCAM, DUSP22, DYNC1I1, E2F6, EEF2, EFNA1, EIF2B1, EMB, ENSA, EPHA2, ERBB2, EXD1, EXO1, EXOG, FAM120B, FAM135A, FAM174C, FBXO21, FCHO1, FCN1, FCN2, FFAR1, FGB, FGD6, FGF2, FLG, FLG2, FLI1, FLNA, FLNB, FMNL2, FN1, FN3K, FOXG1, FRAS1, FREM1, FREM2, FSIP1, GALNT11, GATA4, GCGR, GFAP, GLCCI1, GNAZ, GPD1, GPR108, GTF2IRD1, GYS1, H4C16, HCAR2, HDC, HERC1, HIF1A, HIF3A, HIPK2, HLA-A, HLA-C, HNRNPLL, HNRNPU, HOOK3, HOXA1, HSD3B2, HTR2A, HTR5A, HTT, HYDIN, IFNAR1, IGF1R, IGF2BP2, IGFN1, IGSF10, IL11RA, INSRR, IQGAP1, IRF2BP1, IRF4, ISG20, ITGA2, ITGA9, ITGB2, ITPKB, JAM3, JPH4, JRK, JUNB, KAT2A, KAT6A, KCNC2, KCNK1, KCNQ1, KCNQ4, KDM2B, KDM3A, KIF21A, KIFC2, KLHDC8A, KLHL7, KMT2C, KRT10, KRT86, LAMA5, LAMC3, LCK, LCN2, LDHA, LDLR, LDLRAD2, LDLRAP1, LEKR1, LEMD3, LENG9, LEP, LETM2, LINGO1, LONP1, LOXL2, LRIG3, LRP1, LRP10, LRPPRC, LRRC23, LRRC3C, LRRC57, LRRC59, LRRC74B, LRRTM3, LTO1, MACF1, MAN1B1, MAP3K6, MAP4, MAP4K1, MARS2, MCM4, MCRIP2, MDN1, MECOM, MED12, MEGF8, METAP1D, METTL5, MGA, MGST3, MICALL2, MICB, MKNK1, MLH1, MMEL1, MMP14, MORN3, MRPS12, MSH6, MTA2, MTCH1, MTHFSD, MTO1, MUC17, MUC3A, MUC5B, MX2, MYLK, MYOC, MYORG, N4BP2L2, NAV2, NBN, NBPF12, NBPF26, NCF2, NCKAP1L, NCR3LG1, NDRG2, NEB, NEDD1, NFE2L1, NFIA, NIPBL, NKX6-1, NLRP12, NLRX1, NOLC1, NOS2, NPC1, NPC1L1, NR1H2, NRAS, NRXN2, NSD1, NSDHL, NTN1, NTRK2, NUP107, OASL, OR10G4, OR51S1, OTOGL, PACS2, PALB2, PARP10, PARP12, PCDHA4, PCOLCE2, PCSK4, PCSK5, PDE4D, PDE7B, PDGFA, PDGFRA, PDPK1, PEX11B, PGAM5, PHETA2, PHF2, PHF23, PIGV, PIH1D1, PIK3C2B, PITPNM2, PITPNM3, PKD1L2, PKHD1, PKM, PLD2, PLEC, PLEKHA7, PLIN1, PLIN4, PLOD3, PNPLA1, POLB, POLD3, POLE, POM121L2, POR, PPFIBP1, PPP1R3F, PRCC, PREB, PRELP, PRODH2, PRPF8, PRRC2A, PSRC1, PTK2, PTPN14, PTPRB, PTPRC, PWWP3B, RAD51C, RAD9A, RAI1, RASA1, RASA2, RASL10B, RBM15, RBM19, RBPMS, RCC1L, RCOR2, RDH8, RELL2, REPS2, RGL3, RHBDF1, RNF207, RNF213, RORB, RPGRIP1, RPL8, RPRD1B, RPS12, RPS6KA5, RPS9, RPSA, RTN4R, RTN4RL2, RUNX1, RUSC1, SAMD11, SAMD12, SAP130, SBNO2, SCEL, SCN10A, SCN1A, SCN2A, SDR9C7, SEMA4G, SENP2, SH2B3, SIPA1L1, SKIC8, SLC16A5, SLC17A2, SLC1A1, SLC24A2, SLC25A29, SLC35F2, SLC38A8, SLC39A4, SLC49A3, SLC6A4, SLC75A1, SLITRK6, SNRNP25, SNRPD1, SON, SORBS2, SOST, SOX12, SPMAP1, SPMIP11, SRPK2, SSC4D, SSR3, ST14, STAB1, STARD4, STAT3, STING1, STXBP1, SULT2B1, SWI5, SYBU, SYMPK, SYTL3, TACSTD2, TBC1D17, TCEA2, TCP1, TDG, TEK, TERF2, TESK1, TFE3, TGM1, THBS2, TIMM13, TIPRL, TM6SF2, TMC8, TMEM106B, TMEM183A, TMEM222, TMEM235, TMEM38B, TMEM44, TNFRSF1A, TNNT1, TNR, TNXB, TOGARAM1, TP53BP1, TP53BP2, TP53RK, TP73, TPP1, TRAF2, TRAIP, TRAPPC12, TRIM22, TRIP12, TRPM2, TRPV5, TRRAP, TSC22D1, TSPAN32, TSSK4, TTBK1, TTC28, TTC3, TTC34, TTLL10, TTN, TTYH3, TYRP1, TYW1, UBR3, UGGT1, UGT1A7, UGT1A8, UGT1A9, UNC13D, UNC80, URB2, UXS1, VCPIP1, VCX3A, VCX3B, VWCE, WAPL, WDR59, WDR74, WDR90, WDR97, WNT7A, XPC, XPNPEP2, YIPF1, YTHDF1, YTHDF2, ZAP70, ZBED4, ZBTB3, ZBTB7A, ZC3H18, ZC3H3, ZDHHC11B, ZDHHC17, ZIC4, ZNF124, ZNF229, ZNF333, ZNF446, ZNF517, ZNF556, ZNF598, ZNF628, ZNF646, ZNF676, ZNF697, ZNF707, ZNF862, ZP3
Column: pone.0210891.s006.xlsx-Diag_N12_SNVs-Genes
Caption: NEONAB data variants, filtered.(XLSX)  Click here for additional data file

Genes (93): ADGRD1, AEBP2, ARL17B, ATP8A2, C3orf70, C8orf34, C9orf50, C9orf72, CD8B2, CDC20B, CEP152, CIC, COBL, COQ8A, CSF3R, DCC, DOK4, DYNC2H1, EMB, EML5, ENTPD6, ERN2, FAT4, FGD1, FGF5, FNDC9, FRYL, GOLGA3, GTF2IRD2B, GUK1, GZF1, H3-4, HCAR2, HEBP1, HYDIN, IFT172, ING5, INTS9, ISOC1, KCNK6, KLC1, KRT71, LGALS3, LRP2, LRRC42, MAN1B1, MAP1A, MUC16, MUC3A, MUC5B, MYT1L, NADK, NBPF1, NEB, NPC1L1, OTOGL, PARG, PATJ, PAWR, PCDHA8, PERM1, PIK3R5, PLCG2, PLEKHD1, PLIN4, PRODH2, PRSS2, PTPN1, RABL6, RAPGEF1, RASA2, RBM24, RSPRY1, RYR2, SCN10A, SEC24B, SERPINA7, SLC25A47, SMC1A, SNX30, SPG7, SREBF2, TP53, TRPV2, TSEN54, TSHZ3, TWF1, TYRO3, UBE2D1, ZDHHC11B, ZNF595, ZNF596, ZNF658
Column: pone.0210891.s006.xlsx-Diag_N16_SNVs-Genes
Caption: NEONAB data variants, filtered.(XLSX)  Click here for additional data file

Genes (106): ABCA10, AGAP1, ALG14, ARHGAP5, ARL17B, ATG2A, ATP7B, CDK11B, CELA3A, CELSR1, CFAP53, CHST8, CLDN19, COL7A1, DCLK2, DDC, DISP3, DLGAP4, DTX2, ELFN2, EMB, EPHA5, EZR, FBLN1, FCGR3A, FGD6, FKBP9, FREM3, FRG1, G6PD, GATA5, GCNT2, GLIPR1L1, GON4L, GPHN, GSE1, HIP1, HLA-C, HLA-DRB1, HMX2, HTRA3, HYDIN, IL10RA, IQSEC3, IVD, KCNH8, KCNJ12, LCAT, LILRA6, LRRC4B, LRRTM2, MAN1B1, MMP26, MRPL46, MUC16, MUC2, MUC5B, MUC6, MYO1F, MYOCD, NCAPG2, NPNT, NTNG2, OR13C5, PCDHA7, PCDHB2, PCSK2, PDCD1, POU2F2, PRSS2, PSTPIP1, PTGS1, PTPRF, PYGM, QTRT1, RENBP, RHOT2, RIOK1, RPS11, SEC22B, SERAC1, SLC34A2, SLC6A2, SLC75A1, SNIP1, SOD2, SSR4, SSTR5, STON2, TBP, TCHHL1, TEFM, TEKT2, TEX13C, TG, TIAM1, TRAPPC9, UNC5C, USP11, VSTM2B, XAGE3, XCL1, ZFP36, ZNF366, ZNF517, ZNF785
Column: pone.0210891.s006.xlsx-Diag_N19_SNVs-Genes
Caption: NEONAB data variants, filtered.(XLSX)  Click here for additional data file

Genes (47): ACAN, AKR1C3, C9orf72, CCSER2, CDKAL1, CEP152, CFAP54, CKAP2, CLCN7, DNAH12, DYNC2H1, EEIG2, EMB, ENO1, FREM1, FRG1, GPANK1, HFE, HLA-DRB5, HYDIN, INPP5B, KRT6C, KRTAP10-5, KRTAP9-9, MAN1B1, NEB, NIF3L1, NUP88, PCBP3, PCDHB4, PLIN4, PRB1, PRSS1, RPTN, RYK, SLC15A1, SLC44A3, STOM, TAPT1, TMEM17, TP53INP2, TSPEAR, USO1, VEPH1, XCL2, ZMYND11, ZNF888
Column: pone.0210891.s006.xlsx-Diag_N20_SNVs-Genes
Caption: NEONAB data variants, filtered.(XLSX)  Click here for additional data file

Genes (156): ADCY10, ADCY2, ADGRV1, AFF2, AGO4, AKNA, ARHGEF3, ARL17B, ATP11A, ATP2B3, ATP5F1E, ATR, ATXN10, ATXN7L3, BRAT1, BRD10, BRSK2, BUB1, C1GALT1, C22orf42, CAD, CCNI, CCT2, CD300LF, CDK11B, CDK19, CDX1, CEP135, CEP78, CFAP221, CHD2, CNOT10, CNTN2, CNTNAP2, COL6A3, CRYBA1, CYP4F11, DCUN1D1, DHTKD1, DHX40, DIP2C, DIS3, DPH5, DTX2, EDC4, EMB, ERP27, EYS, F13A1, FAN1, FAT4, FBN2, FGGY, FIRRM, FMN1, FRG1, GALNT2, GRHL2, H2AC16, HDAC1, HFE, HLA-A, HLA-C, HLA-DRB1, HMGB3, HPS3, HSP90AB1, ID2, INTS11, ITPKA, KCNMA1, KDM2A, KRTAP5-7, L3MBTL1, LRBA, LRP1B, LRRC8A, LYST, MAML2, MAN1B1, MAP3K19, MAP3K20, MAPK9, MCL1, MET, MOCOS, MRPL21, MTMR14, MUC19, MUC3A, MUC6, MYH9, MYO15A, NAIF1, NEBL, NELFCD, NMNAT3, NR4A1, NR6A1, NRP2, NUP54, OGDH, OPA1, OR13J1, OR2AG1, OR2T4, OR2W3, OR8B2, PARD6A, PCTP, PDXDC1, PKP1, POU6F2, PPFIA1, PRKDC, PRP4K, PRR14L, PSAP, PTPRK, RAB35, RB1, RBM19, RBM20, RCC1, RIOK1, ROPN1, RP1L1, RSF1, SCEL, SEC14L5, SLC35D1, SLC35F5, SLC6A3, SMPD2, STAMBP, STAT1, SUMF1, TAAR9, TASOR, TIRAP, TNPO2, TNR, TP53, TRDN, TRIO, TTLL5, TTN, TUBB1, UBR4, UNC50, VWA2, WBP2, XIRP2, ZEB1, ZNF425, ZNF91
Column: pone.0210891.s006.xlsx-Diag_N21_SNVs-Genes
Caption: NEONAB data variants, filtered.(XLSX)  Click here for additional data file

Genes (216): ABLIM2, AFDN, AGXT, ALDH1A2, ALKBH7, AMPD3, AP2B1, ATP2A1, ATP2A3, B3GNT3, BPIFA1, BRINP3, BSN, BTBD17, CA11, CD93, CDC37, CER1, CGB5, CHGB, CHRNB2, CLCN6, CLCNKA, CNR1, CNTNAP2, COL10A1, COL5A2, COX10, CPLANE1, CRYBG2, CSMD2, CSPG4, DACT2, DAPK1, DDRGK1, DDX11, DDX17, DIDO1, DTX3L, DUSP16, DYNC2H1, E2F2, EHD3, ELF3, EMB, EPB41L4B, FAM86B1, FASTKD5, FAT4, FGGY, FILIP1, FLG, FLII, FLRT2, FOSL1, FRG2C, FXYD6, GABBR1, GABBR2, GGT7, GID4, GLOD4, GRIK5, GYG2, HAUS5, HCAR2, HECW2, HIF3A, HMCN2, HRNR, HSD17B2, HSP90AB1, HTR3D, HYDIN, ICE1, INF2, INPP4A, IPO9, ITGA4, KCNJ18, KMT2C, KRT86, LAMB4, LCE4A, LENG1, LILRA1, LILRA2, LILRB5, LRIG3, LRP2, LRRK2, LTBP1, MAGI1, MAN1B1, MAP2K3, METTL8, MEX3D, MRM2, MSH4, MTCL1, MUC12, MUC5AC, MUC6, MYBPC3, MYH14, MYLK4, MYO7A, MYOM1, MYT1, NAPSA, NCAPD2, NCOA5, NCOR1, NDUFS1, NEB, NEFH, NEMF, NOC2L, NR4A3, NSUN5, NTF3, NUDT22, NUGGC, NUP160, NXN, OMA1, OR10Z1, OR13C5, OR13F1, OR2G2, OR4K1, OR52E4, ORM1, OTOP2, OTOS, PAX4, PCBP3, PCDHA6, PCDHA7, PCDHB11, PDE6C, PEX5, PGAP2, PHF20, PIGW, PIKFYVE, PKDREJ, PLCH2, PLIN4, POLR2E, POLR3A, PPIAL4A, PPM1E, PPOX, PPP1CC, PRB2, PRKCG, PRPF3, PSG6, PTDSS2, PTGES2, PTPRN2, PTPRQ, RAD52, RB1, RFX7, RIC1, RNF39, RSBN1L, SERAC1, SESN2, SETD1A, SF1, SHC2, SHMT2, SHROOM4, SIRPA, SLC19A2, SLC22A4, SLC25A41, SOS1, SQSTM1, SV2A, SVIL, SYNE2, TAS2R30, TAS2R31, TAS2R43, TBCD, TCAF2, TFAP2A, TGM2, TIGD2, TMPRSS15, TMTC3, TNKS2, TP73, TPM1, TRIM49C, TRIM63, TRO, VAPB, VAV1, VCX, YARS1, ZBED4, ZDHHC11, ZDHHC11B, ZFP64, ZMAT3, ZNF479, ZNF595, ZNF649, ZNF665, ZNF676, ZNF813
Column: pone.0210891.s006.xlsx-Diag_N27_SNVs-Genes
Caption: NEONAB data variants, filtered.(XLSX)  Click here for additional data file

Genes (332): AARS1, ABCA1, ABCA2, ABCA3, ABR, ACAN, ACTL6A, ACTN2, ACTN4, ADAM15, ADD1, ADSS2, AKAP8, AKAP9, ALDH5A1, AMT, ANGEL2, ANGPTL4, ANKMY2, APOE, APP, ARAP2, ARFGAP2, ARHGAP31, ARHGAP33, ARPC3, ARSD, ASB9, ASPH, BAG1, BAG6, BCOR, BEND2, BICD2, BMP2K, BMS1, BTAF1, BTK, BUB1, C10orf71, C3, CADPS2, CANX, CARD10, CASK, CBLL1, CCDC120, CCDC14, CCDC141, CCDC166, CCDC40, CD177, CD55, CDH19, CDK12, CEP104, CERS3, CES1, CFAP70, CGREF1, CHD7, CHML, CHTF18, CIC, CKAP2, COA7, COL14A1, COL1A1, COL24A1, CPT1A, CRADD, CREB3L3, CSMD1, CTNND1, CTTN, CUL1, CUTC, CWF19L2, CYP2R1, DACT1, DCLK3, DGKI, DHX37, DIS3L2, DIXDC1, DMD, DNAH1, DNAH11, DNAJA4, DNAJC6, DNM3, DOCK7, DVL1, DYSF, EHMT2, EIF4A2, ELK1, ELOVL7, EMB, EMD, ENPP1, ENTPD6, EPHA8, EPHB3, ERAP1, ERLIN2, ERP27, ETV7, EXOC2, F5, FBN2, FBXL2, FCGR3A, FLG, FLNB, FOXK2, FRG2C, FRY, FTMT, FYTTD1, GBX1, GCH1, GCKR, GCNT2, GDF10, GFAP, GSAP, GTF2IRD1, GUCY2D, H2AJ, HEATR1, HFE, HGSNAT, HIC1, HJV, HLA-A, HLA-DQB2, HMGCS2, HRNR, HSPA1B, HSPB9, HYDIN, IFI16, IFT88, IL6ST, IL7R, ING1, INPP5D, INTS6L, IQGAP3, IQSEC1, IRF7, ITGA9, ITGB6, ITSN2, KAT6A, KCNT1, KDM4C, KDM5A, KIAA0586, KIAA0930, KIF1B, KLF4, KLHL10, KLHL21, KMT2C, KRTAP5-5, KTN1, LAMA5, LILRB1, LIMK1, LMBR1, LYST, MAGED2, MAN1B1, MAP2K3, MAPT, MAS1, MASP1, MATCAP2, MBD5, MEIS2, MERTK, MGAT5, MLH3, MLST8, MMP13, MMP2, MMP20, MMS19, MRPL4, MTTP, MUC16, MUC19, MUC21, MUC3A, MUC5B, MVP, MXRA8, MYBBP1A, MYEF2, MYH7B, MYO18B, MYO5A, MYOF, MYRIP, NAV3, NFATC2, NIPBL, NLRP8, NTRK3, OBSL1, OR2A12, OR2T3, OTX2, PABPC1, PAK2, PAPPA2, PCDHB2, PCDHB4, PCLO, PDE6A, PDZRN3, PER3, PEX1, PHF14, PIK3CA, PIM2, PISD, PITPNM3, PIWIL2, PKN3, PKP1, PLEKHG5, PLPPR3, PLXNA2, PLXNB1, POMGNT2, PPARGC1B, PPM1D, PRDX6, PRPF38B, PRR19, PRSS35, PSMB4, PTPN18, PUM1, PYY, R3HCC1L, RABGAP1, RACK1, RAD52, RALGDS, RANBP2, RBBP5, RFPL4A, RGPD8, RIMS1, RINT1, RPGRIP1, RPP25, RRAGD, RXRB, RYR1, RYR2, SAGE1, SATB1, SEC24B, SERP1, SEZ6L, SH3D19, SHANK3, SIGIRR, SIM2, SLC15A2, SLC25A12, SLC2A1, SLF1, SLFN5, SMCHD1, SNX32, SPHKAP, SRRM2, SS18L1, STAMBPL1, STK11IP, SV2C, SYMPK, TBC1D14, TBP, TBX22, TF, TIAM2, TIMM50, TMCO4, TMEM145, TMEM260, TMTC2, TNFAIP2, TNPO3, TOP1, TP53, TSPEAR, TSPYL6, TSTD2, TTC31, TYW1B, UBAP1, UBR7, UGT3A1, UNC13A, UROS, USHBP1, USP10, USP9X, VN1R1, VPS4A, VWF, WARS2, WDHD1, WDR6, WNK1, XXYLT1, ZBTB48, ZCCHC7, ZIC4, ZNF25, ZNF621, ZNF622, ZNF875, ZNF880, ZNF90
Column: pone.0210891.s006.xlsx-Diag_N29_SNVs-Genes
Caption: NEONAB data variants, filtered.(XLSX)  Click here for additional data file

Genes (166): ACTG1, ACTL6A, ADAM18, ADAMTSL3, AKAP6, AKAP9, AMBRA1, ANK1, ANKRD36C, ARHGEF10L, ATP10B, ATP1A2, ATP1A4, BAP1, BBS1, BCR, BNC1, BRPF1, BRWD1, BTLA, CARD8, CASR, CBLL1, CELA3A, CLIP4, CNR2, COMP, COPB2, CPD, CPEB3, CSF1R, CSN3, CSNK1G3, CST11, CTBP2, CTNNAL1, CUBN, CYP3A4, DBH, DBNDD1, DISP2, DNAH11, DOT1L, DSP, EFHB, EMB, EXOC7, F8, FASTKD4, FCRL5, FLG, FOXA1, FRG1, FRMD4B, FTL, GJA10, GNL1, GNMT, GRHL1, GRIN2C, HIRIP3, HLA-DRB1, HLF, HSPH1, IGSF9, INF2, ING1, IRS2, JCAD, KCNH8, KCNK1, KCNMA1, KCNT1, KCTD16, KDM5A, KRT8, LAMC1, LAMC2, LDB3, LGALS3, LMTK2, LOXHD1, LRP1B, LRP5, LRTM2, LYZL2, LZTR1, MAD2L1BP, MAN1B1, MPHOSPH9, MRPL24, MUC16, MUC17, MUC22, MUC5B, MUTYH, MYH6, MYO1D, NBEA, NCAPD3, NDC1, NFAT5, NFIB, NLRP7, NOS3, NXN, OGDH, OPRM1, OR10G9, OR8G5, PABPC1, PAK1, PCDHA4, PCDHB11, PCNT, PDE1A, PFKFB2, PHRF1, PICK1, PISD, PLCB4, PLIN4, PNKP, POLN, PPM1B, PRDM9, PRELP, PROX1, RBM24, RGS3, RNF19A, ROCK1, SAMM50, SEC23IP, SHANK1, SLC26A4, SLC35E4, SLC3A2, SLCO4C1, SMURF1, SOD1, THAP9, TMEM169, TMOD2, TP53, TRPM3, TSPOAP1, TTK, TULP3, UBN2, UHRF1, UPB1, UVSSA, WBP1, WDR37, WRN, ZCCHC14, ZDHHC11, ZFHX4, ZMYND12, ZNF394, ZNF469, ZNF592, ZNF595, ZNF658, ZNF723
Column: pone.0210891.s006.xlsx-Diag_N36_SNVs-Genes
Caption: NEONAB data variants, filtered.(XLSX)  Click here for additional data file

Genes (165): ABCB7, ABCC5, ACAN, ADAMTS10, ADAMTS12, ADCY3, ADGRG4, AKR1B1, ARHGAP32, ARHGAP4, ARNT2, BPIFB1, BRD1, BTBD19, BTN2A2, C16orf96, CAPN10, CCDC74A, CD109, CDC14C, CELA1, CHRD, CILP2, CKS1B, CNGB3, CNTNAP3B, COL16A1, COL4A1, COL4A5, CPED1, CREBBP, CWF19L2, CYB561D1, DCAF13, DCTD, DDX11, DDX19B, DGLUCY, DHX32, DNAH8, DNAJB11, DRG1, DUOX1, DYRK1A, EIF4A2, EMB, ERP44, FAM153A, FBXW10, FLT4, FRG1, FRMPD2, FZD6, GATAD1, GBE1, GP5, H3C3, HINT3, HLA-A, HLA-DRB1, HRNR, IL17RD, IL18RAP, ITGA6, JPH1, KIF26B, KIF2B, KMT2C, LAMB1, LCMT1, LETMD1, LILRB1, LMBR1L, LRRC72, LRRK2, LVRN, LYZL1, MADD, MAN1B1, MCAM, MOV10L1, MUC17, MUC19, MUC22, MUC3A, MUC5B, MUC6, MYH7, NBPF1, NEDD4, NKIRAS1, NOSIP, NR0B1, OR10G4, OR1S1, OR4D10, OR7D4, PABPC3, PAMR1, PCDH11X, PCDH15, PCDHGB3, PDS5A, PGBD1, PIWIL3, PLAT, PLCG2, PLCXD2, PLEKHA6, PLEKHS1, PLIN4, PLK1, PLXNB2, PPFIBP2, PPP4R3C, PRSS2, PSMD13, RAB3GAP1, RAPGEF5, RNF128, RP1L1, SCGB1C1, SCN9A, SCUBE3, SDHA, SETX, SH3KBP1, SHROOM2, SLC15A2, SLC22A16, SLC26A11, SLC39A6, SLC4A1AP, SLC6A14, SLC7A1, SMAD4, SNED1, SPA17, SPOCD1, STARD13, STEAP1, STX4, SULT1A1, SWT1, TARS1, TBP, TREH, TRPS1, UBN1, UGT2B15, USP35, USP9X, UST, VCF2, WIZ, ZAR1, ZMYM3, ZNF136, ZNF142, ZNF208, ZNF215, ZNF595, ZNF676, ZNF682, ZNF717
Column: pone.0210891.s006.xlsx-Resid_N07_SNVs-Genes
Caption: NEONAB data variants, filtered.(XLSX)  Click here for additional data file

Genes (62): A2M, ACAT2, ACSM2B, ALKAL1, APOL1, ARID5B, ARL17B, ARL6IP6, BNC2, CHEK2, CLCA2, DHX16, DNMT1, EMB, EXOC4, FCGR3A, FPR1, FSHR, HLA-A, HLA-DRB1, HLA-DRB5, HNF1B, HRNR, KIR2DL3, KMT2C, MAN1B1, MICA, MIMS2, MUC12, MUC17, MUC22, MUC3A, MUC5B, MUC6, NBPF1, NRBP2, OR10G4, OR2T4, PABPC1, PARP4, PDPR, PLIN4, PRB2, PRSS2, PRSS3, PRX, PYGM, RABGGTA, RNF148, SOX9, SPATA31F1, STK32A, TBC1D5, TMPRSS6, TNFRSF1A, TRIM61, TUBGCP3, UPB1, UXS1, WDPCP, ZDHHC11, ZSCAN5C
Column: pone.0210891.s006.xlsx-Resid_N09_SNVs-Genes
Caption: NEONAB data variants, filtered.(XLSX)  Click here for additional data file

Genes (214): ABLIM2, ACSM2A, AGXT, ALAS1, ALDH1A2, ALKBH7, AMPD3, ANKRD36, AOX1, AP2B1, ATP2A1, ATP2A3, ATR, AZIN2, B3GNT3, BPIFA1, BROX, BSG, BSN, BTBD17, CA11, CD93, CDC37, CDRT15, CER1, CGB5, CHGB, CHRNB2, CLCN6, CLCNKA, CNR1, COL10A1, COX10, COX6B1, CSMD2, CTH, CTSA, CYP2A13, DACT2, DAPK1, DBP, DDRGK1, DDX11, DDX17, DIDO1, DRD4, DUSP16, E2F2, EHD3, ELF3, EMB, EPB41L4B, FAM120B, FAM86B1, FASTKD5, FAT4, FCGR3A, FGGY, FILIP1, FLG, FLII, FLRT2, FOSL1, FOXK2, FXYD6, GABBR1, GABBR2, GGT7, GLIS3, GRIK5, GYG2, H2BC12, HBG2, HCAR2, HLA-A, HLA-DQA2, HLA-DRB5, HSD17B2, HSP90AB1, HYDIN, IGFN1, IL32, INF2, INPP4A, INTS4, IPO9, ISOC2, ITGA4, JAG2, KLHL2, KMT2C, KNDC1, KRT86, KRTAP4-11, LAMP3, LENG1, LILRA1, LILRA2, LILRB3, LILRB5, LRIG3, LRP2, LRRC8B, LRRK2, LTBP1, LYZL2, MAN1B1, METTL8, MEX3D, MRM2, MSH4, MTCL1, MUC12, MUC22, MUC3A, MUC6, MYBPC3, MYO7A, MYT1, NAPSA, NBPF1, NCAPD2, NCOA5, NCOR1, NEB, NEMF, NOC2L, NR4A3, NTF3, NUDT22, NUGGC, NUP160, NUP210, NXN, OR10G4, OR10Z1, OR13C2, OR13C5, OR13F1, OR2G2, OR2L3, OR4N2, OR51A4, OR52E4, ORM1, OTOP2, OTOS, PABPC1, PAX4, PCBP3, PCDHA6, PCDHA7, PDE6C, PEX5, PGAP2, PHF20, PIGW, PKDREJ, PLCH2, PLIN4, POLR2E, POLR3A, PPIAL4A, PPOX, PPP1CC, PRB2, PRKCG, PRMT1, PRPF3, PSG1, PTDSS2, PTGES2, PTPRN2, PTPRQ, RAD52, REEP2, RNF144B, RNF39, SESN2, SETD1A, SF1, SHC2, SHMT2, SHROOM4, SIRPA, SLC19A2, SLC22A4, SNX29, SOS1, STARD9, SV2A, SVIL, SYNE2, TAS2R30, TAS2R31, TBCD, TDG, TFAP2A, TIGD2, TMEM247, TMPRSS15, TPM1, TRIM49C, TRO, TRPM1, VAV1, VCX, ZBED4, ZDHHC11B, ZFP64, ZFR, ZMAT3, ZNF286A, ZNF649
Column: pone.0210891.s006.xlsx-Resid_N27_SNVs-Genes
Caption: NEONAB data variants, filtered.(XLSX)  Click here for additional data file

Paper: PMC6375556 (part 4 of 4)
